Paper: PMC6788492
Gene lists read by software from the paper's tables and supplementary files (Rummagene). Names were converted to human gene symbols, whatever the organism studied; row order is not kept.

Column: suppl_methods_coz051.docx-0-Gene_symbol
Caption: 16K and 44K features were mapped to Atlantic salmon gene IDs from NCBI (see **Supplementary Methods**)  Click here for additional data file
Genes (57): CD247, CCL19, MRPS17, CHCHD7, RGS5, RPL31, GAPDH, NFX1, NAMPT, COA3, ASAP2, CYCS, GLRX5, IFI44, BCL10, UBALD1, DTX3, EXO1, MPC1, CDA, PLK2, WHRN, MPC2, RHAG, HMGB3, TSPO, PSMD9, SCN2A, CCL4, TOMM6, MS4A4A, CA4, BHLHE40, BCKDK, HIGD1A, NDUFB4, COX7A2, TIMM17A, SLC16A10, COX17, MCM4, PPT2, TMEM254, IL12B, ALAD, UQCRC2, COX7A2L, UBA1, ARPC5L, KDM5B, CTNS, MRPL37, SEC61G, PSPH, RNF222, TMED2, RIPK4

Column: suppl_methods_coz051.docx-1-Gene_symbol
Caption: 16K and 44K features were mapped to Atlantic salmon gene IDs from NCBI (see **Supplementary Methods**)  Click here for additional data file
Genes (10): CYCS, PBRM1, WAS, NDUFB2, TSPO, SGK3, FMNL1, TYK2, TRA, MCM4

Column: coz051.nxml--Gene_symbol
Caption: selected for TaqMan qPCR design: 25 upregulated and 20 downregulated for parr to smolt (**Table 2**)  Summary of the candidate smoltification biomarkers for qPCR assay design using gill tissueUpregulated in smoltCA4CFTR-INKAa1-bNKCCHBAHBAtRHAGMPC1GAPDHNDUFB2NDUFB4RPL31SLC16A10EEF2CYP2K1S100A4WHRNACTBTSPORGS5FKBP5CLEC4MTHRB1GHR1NR3C1Downregulated in smoltNKAa1-aGlyT2CCL4CCL19IFI44MS4A4APLK2CD3ZUBA1EXO1NAMPTIL12BMCM4TUBA8L2FMNL1TRATYK2WASRGS21PRLR
Genes (36): FMNL1, SCN2A, MS4A4A, PLK2, NDUFB2, THRB, RGS21, TRA, GAPDH, CLEC4M, TSPO, NDUFB4, IL12B, EEF2, RPL31, CCL19, PRLR, IFI44, CCL4, TYK2, NAMPT, RGS5, WHRN, FKBP5, WAS, UBA1, EXO1, ACTB, SLC16A10, RHAG, S100A4, CA4, NR3C1, CD247, MPC1, MCM4
